Paper: PMC5819217
Source: Rummagene, which extracts columns of genes from supplementary tables. Genes are given as human symbols even where the study used another organism, and not in the table's order.

Column: 12935_2018_Article_525.nxml--Genes
Caption: Control and E**2**  E2 targeted genes from RT2 Profiler™ PCR array human tumor metastasis compared between E2-treated KKU-213 and untreated controlUp-regulated geneITG B3METMMP11HPSEHRASSYKIL18CXCR4RPSAIL1BFGFR4DENRETV4MMP10Down-regulated geneCTBP1RORBFATBRMS1CST7CD82TNFS10RB1TRPM1
Genes (20): IL1B, RB1, FGFR4, MET, CXCR4, DENR, CTBP1, RORB, MMP10, RPSA, SYK, CD82, BRMS1, TRPM1, HPSE, IL18, HRAS, ETV4, MMP11, CST7
